Source: Rummagene, which extracts columns of genes from supplementary tables. Genes are given as human symbols even where the study used another organism, and not in the table's order.

Genes (66): ABI3, ADGRG1, ADIPOR1, ADRB2, AHSP, ALAS2, ANKRD44, ARHGAP26, ASCC2, CCR4, CD160, CD24, CGAS, CHD9, CLDND2, CLIC3, CLN8, CNPY3, CTSW, CX3CR1, CYTH4, DCAF12, DCAF16, DOP1B, DUSP1, FBXO7, FGFBP2, FOS, FTH1, GMPR, GNLY, GYPB, GYPE, GZMH, H2BC21, HAUS2, HBD, HDC, HEMGN, HOPX, HSH2D, INKA2, MYL4, NBPF9, NUP43, ODC1, OSBP2, PHAX, PIP4K2A, PLAUR, PLEKHF1, PLIN5, PPP2R3A, RHOC, RNF213, SELENBP1, SLC27A3, SLC4A1, SLC4A5, SNCA, SRXN1, TRMT2B, TRPM6, YBX1, YBX3, ZNF223
Column: srep09506-s1.xls-prof_diff_genes_txt-Gene
Caption: Supplementary InformationTable S1

Genes (415): ABCB7, ACO1, ACP1, ACTN4, ACVR1C, ADIPOQ, ADM2, ADORA2A, ADRA1A, ADRA1B, ADRA1D, ADRB3, AFP, AGO2, AGRP, AGT, AGTR1, AGTRAP, AKAP13, AKIRIN2, ANKRD17, ANKS1A, APEX1, APLN, APOA4, ARAF, ARHGDIA, ARHGEF1, ARHGEF11, ARHGEF17, ARHGEF28, ARID1A, ARTN, ATF2, ATF7, ATP1A2, AXIN1, B4GALNT1, BACH1, BACH2, BAG1, BCL2, BDKRB2, BDNF, BMX, BRD4, C1QL1, CALCA, CALCR, CAMK2A, CARM1, CARTPT, CASP8, CCK, CCL5, CCR4, CD160, CD244, CD28, CD40, CD40LG, CDK5R1, CDK9, CDX1, CEBPB, CFLAR, CHRM1, CHRM3, CIP2A, CITED2, CLEC11A, CREM, CRKL, CRY1, CRY2, CSF2, CSF2RA, CSF2RB, CSF3, CSK, CST3, CTSB, CXCL10, CYP2C9, CYSLTR1, DAB2, DBH, DEF6, DGCR8, DLG4, DRD1, DRD3, DUSP1, DUSP2, DUSP4, DYNLL1, EDN1, EDN3, EDNRA, EGF, EGFR, EIF4E, ELAVL1, ELF4, ELK3, ELK4, ELL, EN1, EN2, EPGN, EPHB1, EPO, ETV6, EWSR1, F2, F2R, F2RL3, F7, FASLG, FBXL5, FGF1, FGF14, FGF2, FGF4, FGFR1, FGFR4, FOS, FOSB, FOSL1, FOXI1, FSHR, FTL, FTMT, FUT7, FYN, GABRG2, GAD1, GAL, GALP, GAST, GATA1, GATA3, GATA4, GCG, GCGR, GCLC, GCLM, GCNT1, GDF15, GHRH, GHRHR, GIP, GLP1R, GNA13, GNAO1, GNAS, GNRH1, GPER1, GPR68, GPS1, GRAP, GRB10, GRK2, GRM5, GTF2I, GTF2IRD1, HCRT, HGS, HIF1A, HIPK2, HIVEP2, HMGN1, HNRNPD, HOXB5, HRAS, HSPG2, HTATIP2, HTR7, HTT, IAPP, IDE, IGF1, IL10, IL11RA, IL16, IL1A, IL2RA, IL2RB, IL2RG, IL3, INS, INSR, IREB2, IRF4, IRS1, ITCH, ITGA5, ITGB3, JAK2, JUN, JUNB, JUND, KCNIP3, KCNJ2, KIDINS220, KIFAP3, KISS1, KISS1R, KITLG, KLB, KLF1, KLF4, KRT8, LAMC1, LRP6, LTA, MAP2K1, MAP2K5, MAP3K1, MAPK1, MAPK10, MAPK12, MAPK13, MAPK14, MAPK3, MAPK8, MAPK8IP1, MAPK8IP2, MAPK9, MAX, MC4R, MCAM, MED14, MEIS1, MEMO1, MET, MIF, MITF, MNT, MPL, MST1R, MXD1, MXD3, MXD4, MXI1, MYC, MYCBP, MYD88, MYOCD, MYOG, NAB2, NCK1, NCKAP1L, NCOA6, NDRG2, NEDD4, NFAT5, NFYC, NGF, NMB, NOD1, NOS1, NPAT, NPS, NPY1R, NRG1, NSD2, NTF3, NTF4, NTS, NUBP1, NUCB2, NUP107, OAZ1, OGT, OMG, OPRK1, P2RY1, PBX2, PDCD4, PDE3A, PDE4B, PDE6B, PDGFRA, PDIA3, PELP1, PENK, PER1, PER2, PIAS2, PIAS3, PLCB1, PLCG1, POMC, POU2F2, POU4F3, PPP1CA, PPP1R1B, PPP5C, PPY, PRKAR2B, PRKCD, PRKCE, PRKG2, PRMT1, PROK2, PRRX1, PSEN1, PTGER1, PTGFR, PTGS2, PTH, PTH1R, PTK2B, PTPN11, PTPN22, PTPRJ, PTPRR, RAB5B, RAB7A, RAC1, RAC2, RACK1, RAF1, RALA, RAMP3, RANBP9, RAP1GAP, RARA, RARG, RASA1, RASGRF1, RBPJ, REN, RET, RING1, RLN2, RNF17, RPE65, RPS6KA3, RPS6KA4, RPS6KA5, RTKN, S100B, S1PR2, S1PR3, SCN1B, SCN7A, SELE, SELPLG, SERPINE1, SH2B2, SKI, SKP2, SLC18A2, SLC1A2, SLC4A1, SMARCA4, SMARCE1, SMC3, SOCS1, SOX17, SOX4, SP1, SP2, SP3, SPTBN1, SRC, SSTR2, ST14, TAC1, TACR1, TAX1BP3, TBP, TBPL1, TCL1A, TEC, TEX11, TFF3, TFRC, TGFB1, TGFB1I1, TGFB3, TH, TIMP1, TLE1, TNFSF10, TNFSF11, TOR2A, TRH, TRPC1, TRPV1, TWIST1, UBE2V1, UCN, UCN2, UTS2, VAV1, VAV2, VGF, WAS, WNT7A, XDH, XPA, YBX2, YWHAB, YY2, ZBTB7A, ZFP36, ZFPM1, ZHX2, ZNF148, ZNF281, ZNF467, ZYX
Column: srep09506-s4.xls-Sheet0-Upstream_Regulator
Caption: Supplementary InformationTable S4

Genes (47): ADGRL2, ADRB3, ARRB1, ARRB2, ARRDC3, CAMKK2, CD44, CSF3, DMP1, ETV1, FBXO44, FDPS, FHIT, FOXC2, FOXP1, FOXP2, GGN, GGT7, GNL3L, GZMB, HOXA7, HSD11B1, ID3, IGFBP2, IL15, IL2, LRP5, MTA1, NFATC1, NFIB, NHLH2, NKX2-5, NKX3-1, NPFF, PELP1, PPARG, PRDM1, PTX3, RAB1A, RETN, SLC12A3, SNAPC5, STING1, SUV39H1, TPPP3, TREM2, TRPM7
Column: srep09506-s4.xls-Sheet1-Upstream_Regulator
Caption: Supplementary InformationTable S4

Genes (21): ADGRG1, ADRB2, ANKRD44, ARHGAP26, CGAS, CHD9, CTSW, DUSP1, FBXO7, FOS, INKA2, NUP43, OSBP2, PLEKHF1, PPP2R3A, RNF213, SLC4A1, SLC4A5, SNCA, TRPM6, ZNF223
Column: srep09506-s5.xls-Sheet1-Music_Performance
Caption: Supplementary InformationTable S5

Genes (34): ADGRV1, ADRA2A, ADRA2C, ANKRD9, ARHGAP6, CHD4, CHD5, CTSB, CTSD, DUSP15, DUSP3, FAM217B, FBXL20, FBXW8, FOSL2, GPR22, GPR37, GPR37L1, GPR52, GPRC5B, LRRC75B, MB21D2, NUP62CL, OSBPL1A, PLEKHB2, PPP2R2B, PPP2R5C, PTPA, RNF215, RNF217, SLC4A11, SNCA, TRPM2, ZBTB18
Column: srep09506-s5.xls-Sheet1-Pfenning_et_al_2014
Caption: Supplementary InformationTable S5

Paper: PMC5380155
